Paper: PMC7882576
Source: Rummagene, which extracts columns of genes from supplementary tables. Genes are given as human symbols even where the study used another organism, and not in the table's order.

Column: 401_2020_2261_MOESM7_ESM.xlsx-All_diff_expr_proteins-Gene
Caption: Supplementary file7 (XLSX 43 KB)
Genes (237): ACSL1, ACTR3B, AIMP1, AK1, ALDH5A1, ANXA5, AP2M1, APMAP, APP, ARF1, ARHGDIA, ATP2A2, ATP5MG, ATP6V1B2, ATP6V1E1, BCL2L13, BLVRB, BRD2, C4A, CADM3, CADPS, CALR, CAMK2A, CAMK2B, CAMK2D, CBR1, CELF2, CFL1, CHMP1A, CKAP4, CKB, CLINT1, CLU, CNDP2, CNRIP1, CORO1A, CRYAB, CSDE1, CSNK1A1, CSNK1D, CSNK1E, CYFIP2, CYRIB, DARS1, DDOST, DDX3X, DHX15, DHX9, DMTN, DNAJB6, DNAJC5, DOCK4, EEF1B2, EIF3CL, EIF4H, ELAVL4, ENO1, ENO2, EPB41L2, EXOC4, FARSA, FARSB, FKBP2, FKBP8, FSCN1, FUS, FXYD1, G3BP2, GANAB, GAP43, GFAP, GLS, GNAQ, GRIA2, GSK3A, GSN, H3-3B, HACD3, HDLBP, HNRNPD, HNRNPH1, HNRNPH2, HNRNPH3, HNRNPL, HNRNPM, HNRNPR, HNRNPU, HNRNPUL2, HPCA, HPCAL4, HSD17B10, HSP90B1, HSPA1B, HSPA4, HSPA8, HSPB1, HYOU1, IDH2, ILF2, ILF3, INA, IPO7, KARS1, KPNB1, L1CAM, LANCL2, LARS1, LMAN2, LRRC47, MAP1B, MAP2, MAPK1, MAPT, MATR3, ME1, MLF2, MOGS, MYEF2, MYH9, NCAM1, NCKAP1, NCLN, NDRG1, NEFL, NEFM, NNT, NOMO1, NOVA2, NPTXR, NUCLEOLIN, OPCML, PAFAH1B1, PAFAH1B3, PALM, PCBP1, PDIA3, PDIA4, PDIA6, PEA15, PGAM1, PGM2L1, PHPT1, PIGR, PIN1, PITHD1, PPIA, PPIB, PPP3CA, PRDX5, PRKACB, PRKAR1B, PRKDC, PRKRA, PSD3, PSMC3, PSMD1, PSMD11, PSMD12, PSMD2, PURA, RAB11A, RAB6A, RAB6B, RALYL, RGS14, RNF170, RPL15, RPL23, RPL28, RPL3, RPL4, RPL7, RPL8, RPLP0, RPN1, RPN2, RPS11, RPS14, RPS16, RPS2, RPS23, RPS27L, RPS3, RPS4X, RPS7, RTN4, RTRAF, RUVBL2, SCRN1, SDCBP, SEC61A1, SEPTIN11, SH3GL2, SHANK3, SHTN1, SLC25A12, SLC2A3, SLC6A1, SND1, SNX12, SNX3, SORT1, SPHKAP, SQSTM1, SRP68, SSB, SSBP1, STX12, STXBP5L, SUGP2, SUGT1, SURF4, SYN1, SYNE1, SYNGAP1, SYNJ1, TARDBP, THY1, TKT, TOLLIP, TOMM34, TOMM70, TP53BP1, TPI1, TPPP, TPR, TRIM28, UBE2QL1, UNC13D, USO1, VCAN, VIM, VTA1, VTI1B, VXN, YWHAE, YWHAZ

Column: 401_2020_Article_2261.nxml--Gene
Caption: (GVD) bearing neurons, as recognised by the typical CK1δ positive granular staining pattern, and **3**  Proteins increased in GVDMAPTBRD2ARHGDIAUBE2QL1GFAPPPIAUBB*CHMP1AUNC13DFKBP2PPIBENO1PHPT1CSNK1A1TOLLIPPEA15PGAM1TOMM34CALRENSG00000276612HSPB1CNRIP1PSD3PITHD1ENO2CLUCBR1HPCAL4MAP2HPCAPAFAH1B3MLF2DNAJB6VIMG3BP2SCRN1CNDP2SNX3EIF4HGANABHSD17B10AIMP1YWHAZCKBTKTHSPA1BEEF1B2TPI1PRDX5GSNVTI1BPALMKARS1BLVRBNEFLCSNK1DPAFAH1B1NEFMSSBTPPPPDIA3YWHAEFSCN1SYN1PRKRARTRAFAK1NCLSNX12SDCBPEIF3CLCLINT1ANXA5INACFL1PIN1MAP1BATP6V1E1VTA1CRYABHSPA8ME1CAMK2DSND1LRRC47SUGT1USO1PCBP1RAB6ARTN4
Genes (88): AIMP1, AK1, ANXA5, ARHGDIA, ATP6V1E1, BLVRB, BRD2, CALR, CAMK2D, CBR1, CFL1, CHMP1A, CKB, CLINT1, CLU, CNDP2, CNRIP1, CRYAB, CSNK1A1, CSNK1D, DNAJB6, EEF1B2, EIF3CL, EIF4H, ENO1, ENO2, FKBP2, FSCN1, G3BP2, GANAB, GFAP, GSN, HPCA, HPCAL4, HSD17B10, HSPA1B, HSPA8, HSPB1, INA, KARS1, LRRC47, MAP1B, MAP2, MAPT, ME1, MLF2, NEFL, NEFM, NUCLEOLIN, PAFAH1B1, PAFAH1B3, PALM, PCBP1, PDIA3, PEA15, PGAM1, PHPT1, PIN1, PITHD1, PPIA, PPIB, PRDX5, PRKRA, PSD3, RAB6A, RTN4, RTRAF, SCRN1, SDCBP, SND1, SNX12, SNX3, SSB, SUGT1, SYN1, TKT, TOLLIP, TOMM34, TPI1, TPPP, UBE2QL1, UNC13D, USO1, VIM, VTA1, VTI1B, YWHAE, YWHAZ

Column: 401_2020_2261_MOESM8_ESM.xlsx-All_proteins_detected-GENE
Caption: Supplementary file8 (XLSX 370 KB)
Genes (2335): A2ML1, AAK1, AARS1, AASDHPPT, ABAT, ABCA2, ABCB4, ABCE1, ABCF1, ABHD10, ABHD12, ABHD6, ABI1, ABI2, ABR, ACAA2, ACAD8, ACAD9, ACADM, ACADSB, ACADVL, ACAT1, ACBD3, ACLY, ACO2, ACOT7, ACOT9, ACP2, ACSL1, ACSL3, ACSL4, ACSL6, ACSS1, ACTB, ACTBL2, ACTC1, ACTG1, ACTL6B, ACTN1, ACTN2, ACTN4, ACTR10, ACTR1A, ACTR1B, ACTR2, ACTR3, ACTR3B, ADAM21, ADAM22, ADAMTSL4, ADAR, ADD1, ADD2, ADD3, ADGRD2, ADGRL1, ADGRL3, ADH5, ADRM1, AFG3L2, AGAP2, AGAP3, AGFG1, AGK, AGPAT1, AGPAT3, AHCYL1, AHSA1, AIFM1, AIMP1, AIMP2, AIP, AK1, AK3, AK4, AK5, AKAP12, AKAP5, AKAP8L, AKAP9, AKR1A1, AKR1B1, AKR7A2, ALB, ALDH1L1, ALDH2, ALDH3A2, ALDH4A1, ALDH5A1, ALDH6A1, ALDH9A1, ALDOA, ALDOC, AMPH, AMY1A, ANK2, ANK3, ANKHD1, ANKRD17, ANKS1B, ANP32A, ANP32E, ANXA1, ANXA2, ANXA5, ANXA6, ANXA7, AP1B1, AP1G1, AP1M1, AP1S1, AP2A1, AP2A2, AP2B1, AP2M1, AP2S1, AP3B2, AP3D1, AP3M2, AP3S1, APBA1, APBA2, APEH, API5, APLP2, APMAP, APOA1, APOD, APOE, APOL2, APOO, APOOL, APP, APPL1, APRT, AQP4, ARCN1, ARF1, ARF4, ARF5, ARF6, ARFGAP1, ARFGAP2, ARFGEF2, ARFGEF3, ARFIP2, ARG1, ARHGAP1, ARHGAP26, ARHGAP35, ARHGAP44, ARHGDIA, ARHGEF11, ARHGEF2, ARHGEF7, ARIH1, ARL1, ARL3, ARL6IP5, ARL8A, ARL8B, ARMC1, ARMC10, ARMC8, ARMCX3, ARNT2, ARPC2, ARPC3, ARPC4-TTLL3, ARPC5L, ASAH1, ASNS, ASPH, ASPRV1, ASTN1, ATAD3A, ATAT1, ATCAY, ATG3, ATIC, ATL1, ATL2, ATP13A1, ATP1A1, ATP1A2, ATP1B1, ATP1B2, ATP1B3, ATP2A2, ATP2B1, ATP2B2, ATP2B3, ATP2B4, ATP2C1, ATP5F1A, ATP5F1B, ATP5F1C, ATP5F1D, ATP5IF1, ATP5ME, ATP5MG, ATP5MK, ATP5PB, ATP5PD, ATP5PO, ATP6AP1, ATP6AP2, ATP6V0A1, ATP6V0C, ATP6V0D1, ATP6V1A, ATP6V1B2, ATP6V1C1, ATP6V1D, ATP6V1E1, ATP6V1F, ATP6V1H, ATP8A1, ATP9A, ATPAF1, ATRX, ATXN10, ATXN2, AVL9, AXDND1, AZGP1, AZU1, B3GAT3, B4GALNT1, B4GAT1, BABAM1, BAG6, BAIAP2, BANF1, BASP1, BAX, BCAN, BCAP29, BCAP31, BCAS3, BCL2L13, BCLAF1, BCR, BDH1, BEGAIN, BET1, BIN1, BLMH, BLVRA, BLVRB, BNIP1, BNIP3, BPHL, BPIFB1, BPNT2, BRD2, BRI3BP, BRINP1, BRK1, BRSK1, BSCL2, BSG, BSN, BZW1, C1QB, C1QBP, C2CD2L, C3, CA2, CAB39, CAB39L, CACNA1E, CACNA2D1, CACNG8, CACYBP, CADM1, CADM2, CADM3, CADM4, CADPS, CALCOCO1, CALML5, CALR, CALU, CAMK1, CAMK1D, CAMK2A, CAMK2B, CAMK2D, CAMK2G, CAMK4, CAMKK1, CAMKV, CAMLG, CAMSAP2, CAND1, CAND2, CANX, CAP1, CAP2, CAPG, CAPN1, CAPNS1, CAPRIN1, CAPZA1, CAPZA2, CAPZB, CASP14, CAT, CBR1, CBR3, CBX3, CBX5, CCAR2, CCDC43, CCDC47, CCDC6, CCDC88A, CCDC90B, CCDC91, CCDC92, CCNY, CCS, CCT2, CCT3, CCT4, CCT5, CCT6A, CCT6B, CCT7, CCT8, CD200, CD44, CD47, CD81, CD84, CD9, CDC37, CDC42, CDC42BPB, CDC50A, CDC73, CDH11, CDH13, CDH2, CDIPT, CDK1, CDK14, CDK5, CDSN, CELF1, CELF2, CELF4, CELF5, CEND1, CEP170, CEP170B, CEP41, CEPT1, CFAP43, CFL1, CFL2, CHCHD3, CHCHD6, CHD2, CHD3, CHD4, CHID1, CHMP1A, CHMP2A, CHMP2B, CHMP3, CHMP4B, CHMP6, CHN1, CHN2, CIAPIN1, CIRBP, CISD1, CISD2, CKAP4, CKAP5, CKB, CKMT1A, CKMT1B, CLASP1, CLASP2, CLDN11, CLIC4, CLINT1, CLIP1, CLIP2, CLIP3, CLPTM1, CLTA, CLTB, CLTC, CLTCL1, CLU, CLUH, CLVS1, CLVS2, CMAS, CMPK1, CMTM4, CNDP2, CNIH2, CNKSR2, CNN2, CNN3, CNOT10, CNP, CNR1, CNRIP1, CNTN1, CNTN2, CNTNAP1, CNTNAP2, COASY, COL1A1, COL1A2, COL25A1, COL4A1, COL4A2, COMT, COPA, COPB1, COPB2, COPE, COPG1, COPS2, COPS3, COPS4, COPS5, COPS6, COPS7A, COPS8, COPZ1, COQ8A, COQ9, CORO1A, CORO1C, CORO2B, COTL1, COX4I1, COX5A, COX5B, COX6C, COX7A2, COX7A2L, COXFA4, CPA4, CPD, CPLX2, CPNE4, CPNE6, CPSF6, CRACDL, CRAT, CRB1, CREG1, CREG2, CRIP2, CRK, CRKL, CRMP1, CRNN, CRYAB, CRYL1, CRYM, CRYZ, CS, CSDE1, CSE1L, CSNK1A1, CSNK1D, CSNK1E, CSNK2A1, CSNK2A2, CSNK2B, CSRP1, CST3, CST6, CSTA, CSTB, CTBP1, CTNNA2, CTNNB1, CTNNBL1, CTNND2, CTSD, CTSG, CTTN, CTTNBP2, CUL2, CUL3, CUL4B, CUL5, CYB5B, CYB5R1, CYB5R3, CYC1, CYFIP1, CYFIP2, CYP46A1, CYRIA, CYRIB, DAD1, DARS1, DAZAP1, DBN1, DBNL, DBT, DCAKD, DCD, DCLK1, DCLK2, DCPH1, DCTN1, DCTN2, DCTN3, DCTN4, DCTN5, DDAH1, DDAH2, DDB1, DDOST, DDRGK1, DDX1, DDX17, DDX39B, DDX3X, DDX42, DDX46, DDX5, DDX6, DECR1, DGKE, DGKG, DGKQ, DGKZ, DGLUCY, DHRS7, DHX15, DHX30, DHX9, DIAPH1, DIRAS1, DIRAS2, DKK3, DLAT, DLD, DLG1, DLG2, DLG3, DLG4, DLGAP1, DLST, DMBT1, DMTN, DMXL2, DNAH10, DNAH12, DNAH5, DNAJA1, DNAJA2, DNAJA3, DNAJB1, DNAJB11, DNAJB14, DNAJB2, DNAJB4, DNAJB6, DNAJC11, DNAJC3, DNAJC5, DNAJC6, DNAJC7, DNM1, DNM1L, DNM3, DNMBP, DOCK10, DOCK4, DPM1, DPM3, DPP10, DPP6, DPY19L1, DPYSL2, DPYSL3, DPYSL4, DPYSL5, DRG1, DRG2, DSC1, DSC3, DSG1, DSP, DST, DSTN, DTNA, DUSP3, DYNC1H1, DYNC1I1, DYNC1LI1, DYNC1LI2, DYNLL1, DYNLL2, EARS2, EBP, ECHS1, ECM1, ECPAS, EEA1, EEF1A2, EEF1B2, EEF1D, EEF1G, EEF2, EFHD2, EFTUD2, EGLN1, EHD1, EHD3, EHD4, EIF2AK2, EIF2B3, EIF2B4, EIF2S1, EIF2S3, EIF3A, EIF3B, EIF3CL, EIF3E, EIF3F, EIF3G, EIF3H, EIF3I, EIF3K, EIF3L, EIF3M, EIF4A1, EIF4A2, EIF4A3, EIF4E, EIF4G1, EIF4G2, EIF4G3, EIF4H, EIF5, EIF5A, EIF5B, ELAPOR1, ELAPOR2, ELAVL1, ELAVL2, ELAVL3, ELAVL4, ELFN2, ELOB, ELOC, EMC1, EMC10, EMC2, EMC3, EMC4, EMC7, EMC8, EMD, ENC1, ENDOD1, ENO1, ENO2, ENOPH1, ENTPD6, EPB41L1, EPB41L2, EPB41L3, EPDR1, EPHA4, EPHX1, EPM2AIP1, EPN1, EPRS1, EPS15L1, EPS8L2, ERC2, ERCC6, ERGIC1, ERLEC1, ERLIN1, ERLIN2, ERP29, ERP44, ESD, ETF1, ETFA, ETFDH, EWSR1, EXOC1, EXOC2, EXOC3, EXOC4, EXOC5, EXOC7, EXOC8, EXOG, EZR, F8A1, FAAH, FABP3, FABP5, FABP7, FAF2, FAM120A, FAM162A, FAM169A, FAM171A1, FAM20B, FAM234B, FAM3C, FARP1, FARSA, FARSB, FASN, FBL, FBLL1, FBXL16, FBXO2, FDPS, FDX1, FDXR, FGA, FGB, FGG, FH, FHL1, FIS1, FKBP15, FKBP2, FKBP3, FKBP4, FKBP5, FKBP8, FLG, FLG2, FLOT1, FLOT2, FMNL2, FMR1, FN3K, FRRS1L, FSCN1, FSD1, FTH1, FTL, FUNDC2, FUS, FXR1, FXR2, FXYD1, FXYD7, FYN, G3BP1, G3BP2, G6PD, GABBR1, GABBR2, GABRA1, GABRA2, GABRA3, GABRA5, GABRB2, GABRB3, GAD2, GANAB, GAP43, GAPDH, GARS1, GAS1, GAS7, GDA, GDAP1, GDAP1L1, GDE1, GDI1, GDI2, GET3, GET4, GFAP, GFM1, GFOD1, GFUS, GGCT, GGH, GHITM, GIPC1, GIT1, GJA1, GK, GLG1, GLIPR2, GLOD4, GLRX3, GLRX5, GLS, GLTP, GLUD1, GLUD2, GLUL, GM2A, GMFB, GNA11, GNA13, GNAI1, GNAI2, GNAO1, GNAQ, GNAS, GNAZ, GNB1, GNB2, GNB5, GNG12, GNG2, GNG3, GNG7, GOLGA2, GOLGA3, GOLGA5, GOLGB1, GOLM1, GOLM2, GOPC, GOT1, GOT2, GPD1L, GPD2, GPHN, GPI, GPM6A, GPM6B, GPNMB, GPR132, GPRASP2, GPRIN1, GPS1, GPX4, GRAMD1B, GRHPR, GRIA1, GRIA2, GRIA3, GRIN1, GRIN2B, GRIPAP1, GRK2, GRM5, GRM7, GRPEL1, GRSF1, GSDMA, GSK3A, GSK3B, GSN, GSR, GSTK1, GSTM1, GSTM2, GSTM3, GSTO1, GSTP1, GTF2I, GTF3C4, GTPBP4, GUCY1B1, GUK1, H1-4, H3-3B, H3-7, HACD2, HACD3, HADHA, HADHB, HAGH, HAL, HAPLN1, HAPLN2, HARS1, HAX1, HBA2, HBB, HBD, HDAC2, HDLBP, HEBP1, HEPACAM, HERC4, HGS, HIBCH, HID1, HIGD2A, HINT1, HINT2, HK1, HKDC1, HLA-A, HLA-C, HLA-DRA, HMGCS1, HMOX2, HNRNPA0, HNRNPA1, HNRNPA2B1, HNRNPA3, HNRNPAB, HNRNPC, HNRNPD, HNRNPDL, HNRNPF, HNRNPH1, HNRNPH2, HNRNPH3, HNRNPK, HNRNPL, HNRNPLL, HNRNPM, HNRNPR, HNRNPU, HNRNPUL1, HNRNPUL2, HOMER1, HOOK3, HP1BP3, HPCA, HPCAL1, HPCAL4, HRNR, HSD17B10, HSD17B12, HSD17B4, HSDL1, HSDL2, HSP90AA1, HSP90AB1, HSP90B1, HSPA12A, HSPA12B, HSPA13, HSPA1B, HSPA2, HSPA4, HSPA4L, HSPA5, HSPA6, HSPA8, HSPA9, HSPB1, HSPD1, HSPG2, HSPH1, HTT, HUWE1, HYOU1, IARS1, IARS2, IBA57, ICAM5, IDH1, IDH2, IDH3A, IDH3B, IDH3G, IGSF21, IGSF23, IGSF8, ILF2, ILF3, IMMT, IMPDH2, INA, INF2, INPP1, IPO5, IPO7, IQSEC1, IQSEC2, IRAG2, IRGQ, ISOC2, ITFG1, ITGAV, ITGB2, ITM2B, ITM2C, ITPKA, ITPR1, ITSN1, IVD, JAGN1, JCHAIN, JUP, KALRN, KARS1, KBTBD11, KCNAB2, KCNH3, KCNQ2, KCTD12, KDELR1, KDSR, KHDRBS1, KHDRBS3, KHSRP, KIAA0513, KIF1A, KIF1B, KIF20B, KIF21A, KIF2A, KIF3A, KIF3C, KIF5C, KPLCE, KPNA1, KPNA2, KPNA3, KPNA4, KPNA6, KPNB1, KPRP, KRAS, KRT1, KRT10, KRT13, KRT14, KRT15, KRT16, KRT17, KRT19, KRT2, KRT23, KRT27, KRT3, KRT31, KRT34, KRT36, KRT4, KRT5, KRT6A, KRT6B, KRT71, KRT72, KRT73, KRT75, KRT77, KRT78, KRT80, KRT84, KRT9, KTN1, KYAT3, L1CAM, LACRT, LAMA3, LAMP1, LAMP2, LAMP5, LAMTOR1, LAMTOR4, LANCL1, LANCL2, LARP1, LARS1, LAS1L, LASP1, LCN1, LDHA, LDHAL6B, LDHB, LETM1, LGALS7B, LGALS8, LIN7A, LIN7C, LINGO1, LLGL1, LMAN1, LMAN2, LMBRD1, LMBRD2, LMNA, LMNB1, LMNB2, LNPEP, LNPK, LOC102724594, LONP1, LPCAT4, LRP11, LRPAP1, LRPPRC, LRRC40, LRRC47, LRRC59, LRRC7, LRRFIP1, LSAMP, LTA4H, LTF, LUZP1, LXN, LY6H, LYPLAL1, LYZ, LZTFL1, M6PR, MACF1, MACROD1, MACROH2A1, MADD, MAEL, MAG, MAGI3, MAIP1, MAL2, MAN1A2, MANBAL, MAOA, MAOB, MAP1A, MAP1B, MAP1LC3A, MAP2, MAP2K1, MAP2K2, MAP2K4, MAP4, MAP6, MAP7, MAPK1, MAPK10, MAPK3, MAPRE1, MAPRE2, MAPRE3, MAPT, MARCHF5, MARCKS, MARCKSL1, MARK1, MARK2, MARK3, MARS1, MAST2, MATR3, MBD5, MBLAC2, MBOAT7, MBP, MCCC1, MCU, MDH1, MDH2, ME1, ME2, ME3, MECP2, METAP1, MFF, MFN2, MGST3, MIA2, MIA3, MICAL1, MICOS10, MICOS13, MICU3, MIEN1, MIF, MIMS1, MINK1, MLEC, MLF1, MLF2, MMAB, MMGT1, MMUT, MOB1B, MOB2, MOG, MOGS, MPC1, MPC2, MPO, MPV17, MRPL1, MRPS22, MT-ATP6, MT-CO1, MT-CO2, MT-CO3, MT-ND1, MT-ND4, MT-ND5, MTCH1, MTCH2, MTCL1, MTCL3, MTDH, MTFR1L, MTHFD1, MTOR, MTPN, MTX1, MTX2, MUC5B, MUCL1, MXRA7, MYADM, MYEF2, MYH10, MYH14, MYH9, MYL6, MYLK, MYO18A, MYO1E, MYO5A, NAA15, NACA, NAE1, NAGK, NAMPT, NANS, NAP1L1, NAP1L4, NAPA, NAPB, NAPG, NAXE, NBEA, NCALD, NCAM1, NCAM2, NCAN, NCCRP1, NCDN, NCEH1, NCKAP1, NCLN, NCOA5, NCOA7, NCS1, NCSTN, NDFIP2, NDRG1, NDRG2, NDRG4, NDUFA10, NDUFA12, NDUFA13, NDUFA5, NDUFA6, NDUFA7, NDUFA8, NDUFA9, NDUFAF4, NDUFB10, NDUFB11, NDUFB3, NDUFB4, NDUFB5, NDUFB6, NDUFB8, NDUFB9, NDUFC2, NDUFS1, NDUFS2, NDUFS3, NDUFS4, NDUFS5, NDUFS6, NDUFS7, NDUFS8, NDUFV1, NDUFV2, NEBL, NECAB1, NECAP1, NECTIN1, NEDD4L, NEFH, NEFL, NEFM, NEGR1, NEMF, NFASC, NFS1, NIPSNAP1, NIPSNAP2, NLN, NLRC4, NME1, NMT1, NNT, NOLC1, NOMO1, NONO, NOP56, NOP58, NOVA1, NOVA2, NPEPPS, NPM1, NPM3, NPTN, NPTX1, NPTXR, NQO1, NRAS, NRCAM, NRGN, NRP2, NRXN1, NRXN2, NRXN3, NSDHL, NSF, NSFL1C, NSUN2, NT5DC3, NTM, NTRK2, NTRK3, NUAK1, NUCB1, NUCLEOLIN, NUDC, NUDCD3, NUDT13, NUMA1, NUP54, NUP85, NUP88, NUP93, NUTF2, OAT, OCIAD1, OCRL, OGA, OGDH, OGDHL, OGT, OLA1, OLFM1, OMG, OPA1, OPALIN, OPCML, OPTN, OSBP, OSBPL1A, OSTM1, OTUB1, OXCT1, OXR1, OXSR1, P4HB, PA2G4, PABPC1, PABPC4, PABPN1, PACS1, PACSIN1, PACSIN2, PAFAH1B1, PAFAH1B2, PAFAH1B3, PAK1, PAK3, PALM, PANK4, PARK7, PARP1, PBRM1, PC, PCBP1, PCBP2, PCCA, PCCB, PCDH1, PCDH8, PCDHGC5, PCLO, PCMT1, PCNX3, PCSK1N, PCYOX1, PCYOX1L, PCYT2, PDCD10, PDCD6IP, PDE1A, PDE2A, PDE4B, PDE4D, PDHA1, PDHB, PDHX, PDIA3, PDIA4, PDIA6, PDK2, PDK3, PDXK, PDXP, PEA15, PEBP1, PELO, PELP1, PEPD, PEX11B, PEX14, PEX5L, PFKL, PFKM, PFKP, PFN1, PFN2, PGAM1, PGAM5, PGAP1, PGBD5, PGD, PGK1, PGK2, PGLS, PGM1, PGM2L1, PGP, PGRMC1, PGRMC2, PHACTR1, PHB1, PHB2, PHF24, PHGDH, PHPT1, PHYHIP, PHYHIPL, PI4KA, PICALM, PICK1, PIGK, PIGR, PIGS, PIK3C3, PIN1, PIP, PIP4K2A, PIP4K2B, PIP4K2C, PIP5K1C, PITHD1, PITPNA, PITPNB, PITRM1, PKM, PKP1, PKP2, PLA2G4B, PLAA, PLBD1, PLCB1, PLCH2, PLCL2, PLD3, PLEC, PLEKHA1, PLIN1, PLIN3, PLLP, PLP1, PLPBP, PLPP3, PLPPR4, PLXNA1, PLXNA4, PMVK, PNMA1, PNMA8A, PNMA8B, PNN, PNP, PNPLA6, POF1B, POLR2E, POLR2H, POMGNT2, PON2, POR, PORCN, POTEF, POTEJ, PPFIA2, PPFIA3, PPFIA4, PPIA, PPIB, PPID, PPIL1, PPIL3, PPM1E, PPM1F, PPM1H, PPM1N, PPME1, PPP1CA, PPP1CB, PPP1R12A, PPP1R21, PPP1R7, PPP1R9A, PPP1R9B, PPP2R1A, PPP2R2A, PPP2R5C, PPP2R5D, PPP2R5E, PPP3CA, PPP3CB, PPP4R4, PPT1, PRAF2, PRB2, PRDX1, PRDX2, PRDX3, PRDX5, PRDX6, PREP, PREPL, PRKACA, PRKACB, PRKAR1A, PRKAR1B, PRKAR2A, PRKAR2B, PRKCA, PRKCB, PRKCE, PRKCG, PRKCSH, PRKDC, PRKRA, PRKX, PRMT1, PRNP, PRODH, PRPF19, PRPF31, PRPF6, PRPF8, PRPS1, PRR4, PRRT2, PRSS1, PRXL2A, PRXL2B, PSAP, PSAT1, PSD, PSD3, PSD4, PSMA1, PSMA2, PSMA3, PSMA5, PSMA6, PSMA7, PSMA8, PSMB1, PSMB2, PSMB3, PSMB4, PSMB5, PSMB6, PSMC1, PSMC2, PSMC3, PSMC4, PSMC5, PSMC6, PSMD1, PSMD10, PSMD11, PSMD12, PSMD13, PSMD14, PSMD2, PSMD3, PSMD4, PSMD5, PSMD6, PSMD7, PSMD8, PSPC1, PTBP2, PTCHD3, PTEN, PTGDS, PTGES2, PTGES3, PTGR1, PTK2B, PTPA, PTPN11, PTPN23, PTPN5, PTPRA, PTPRD, PTPRN, PTPRS, PTPRT, PTPRZ1, PUF60, PUM1, PURA, PURB, PYCR3, PYGB, PYGM, QARS1, QDPR, RAB10, RAB11FIP5, RAB12, RAB14, RAB18, RAB1A, RAB1B, RAB21, RAB23, RAB24, RAB2A, RAB2B, RAB35, RAB39B, RAB3A, RAB3B, RAB3C, RAB3D, RAB3GAP1, RAB4B, RAB5A, RAB5B, RAB5C, RAB6A, RAB6B, RAB6D, RAB7A, RAB8B, RABAC1, RABEP1, RABGAP1L, RABGGTA, RABL3, RAC1, RACK1, RAD23A, RAD23B, RALA, RALB, RALGAPA2, RALY, RALYL, RAN, RANBP1, RANBP2, RANBP6, RANGAP1, RAP1A, RAP1GAP, RAP1GDS1, RAP2A, RAP2B, RAPGEF2, RARS1, RASAL1, RASGRF1, RASGRF2, RBBP7, RBFOX1, RBFOX2, RBFOX3, RBM10, RBM12B, RBM14, RBM26, RBM39, RBM4, RBM8A, RBMX, RBMXL1, RCAN1, RCC1, RCN1, RCN2, RDH11, RECQL, REEP2, RELCH, RER1, RFC4, RFK, RGS14, RGS7, RHBDD2, RHEB, RHOA, RHOB, RHOT1, RIPK3, RMDN3, RNF170, RNH1, ROCK2, ROGDI, RPA1, RPH3A, RPL10, RPL10A, RPL11, RPL12, RPL13, RPL13A, RPL14, RPL15, RPL18, RPL18A, RPL19, RPL21, RPL23, RPL23A, RPL24, RPL27, RPL27A, RPL28, RPL29, RPL3, RPL30, RPL32, RPL35A, RPL38, RPL4, RPL5, RPL6, RPL7, RPL7A, RPL8, RPLP0, RPN1, RPN2, RPRD1A, RPRD1B, RPS10, RPS11, RPS12, RPS13, RPS14, RPS15, RPS15A, RPS16, RPS18, RPS19, RPS2, RPS20, RPS23, RPS24, RPS25, RPS26, RPS27, RPS27L, RPS3, RPS3A, RPS4X, RPS5, RPS6, RPS7, RPS8, RPS9, RPSA, RRAGC, RRAS2, RSL1D1, RTCA, RTCB, RTN1, RTN3, RTN4, RTN4RL2, RTRAF, RUFY3, RUSF1, RUVBL1, RUVBL2, RYR1, RYR2, S100A11, S100A7, S100A8, S100A9, S100P, SACM1L, SAE1, SAMHD1, SAMM50, SAR1A, SAR1B, SART3, SASS6, SBDS, SBF1, SBSN, SCAI, SCAMP1, SCAMP3, SCAMP5, SCARB2, SCCPDH, SCD5, SCFD1, SCGB1D2, SCGB2A1, SCGN, SCN2A, SCN2B, SCO1, SCO2, SCRN1, SCYL1, SDC3, SDCBP, SDF4, SDHA, SDHB, SDR39U1, SEC14L2, SEC16A, SEC22B, SEC23A, SEC23IP, SEC24B, SEC24C, SEC31A, SEC61A1, SEC61B, SEC62, SEC63, SEL1L, SELENBP1, SELENOF, SELENOI, SELENOT, SEPTIN11, SEPTIN2, SEPTIN3, SEPTIN5, SEPTIN6, SEPTIN7, SEPTIN8, SEPTIN9, SERBP1, SERINC1, SERPINA1, SERPINA3, SERPINB12, SERPINB3, SERPINB4, SERPINB7, SERTAD2, SESTD1, SETD3, SEZ6L, SF3A1, SF3A3, SF3B1, SF3B2, SF3B3, SFN, SFPQ, SFT2D2, SFXN1, SFXN3, SFXN5, SGTA, SGTB, SH3GL1, SH3GL2, SH3GL3, SH3GLB1, SH3GLB2, SHANK3, SHMT2, SHROOM3, SHTN1, SIK3, SIRPA, SIRT2, SIRT3, SIRT5, SKIC2, SKIC8, SKP1, SLC12A5, SLC16A2, SLC17A7, SLC1A2, SLC1A3, SLC1A4, SLC24A2, SLC25A1, SLC25A11, SLC25A12, SLC25A18, SLC25A22, SLC25A25, SLC25A27, SLC25A3, SLC25A4, SLC25A46, SLC25A5, SLC25A6, SLC2A3, SLC30A3, SLC30A9, SLC32A1, SLC35F6, SLC39A11, SLC39A7, SLC3A2, SLC41A3, SLC44A1, SLC44A2, SLC4A10, SLC4A4, SLC6A1, SLC6A17, SLC7A1, SLC7A14, SLC8A1, SLC8A2, SLC8A3, SLC9A6, SLK, SMAP1, SMAP2, SMARCC2, SMC1A, SMC3, SMPD3, SMR3B, SMS, SMU1, SNAP25, SNAP29, SNAP91, SNCA, SNCB, SNCG, SND1, SNPH, SNRNP200, SNRPD2, SNRPD3, SNTA1, SNU13, SNX1, SNX12, SNX2, SNX27, SNX3, SNX30, SNX32, SNX9, SOD1, SOD2, SON, SORBS1, SORL1, SORT1, SPART, SPCS2, SPCS3, SPHKAP, SPR, SPTAN1, SPTB, SPTBN1, SPTBN2, SPTBN4, SQSTM1, SRCIN1, SREK1, SRGAP2, SRGAP3, SRI, SRP14, SRP19, SRP54, SRP68, SRP72, SRPK2, SRPRB, SRRT, SRSF3, SRSF7, SSB, SSBP1, SSR1, SSR3, SSR4, STAM, STARD3NL, STAT1, STAU1, STAU2, STIM1, STK32C, STK39, STOM, STOML2, STRAP, STRN, STT3A, STT3B, STUB1, STUM, STX12, STX18, STX1A, STX1B, STX5, STX7, STXBP1, STXBP5, STXBP5L, SUB1, SUCLA2, SUCLG1, SUGP2, SUGT1, SUN1, SUPT16H, SURF4, SV2A, SV2B, SVIP, SYAP1, SYCE1, SYCP1, SYN1, SYN2, SYN3, SYNCRIP, SYNE1, SYNGAP1, SYNGR1, SYNGR3, SYNJ1, SYNPO, SYNPR, SYP, SYPL1, SYT1, SYT12, SYT5, SYT7, SYVN1, TAB1, TADA2B, TAGLN3, TALDO1, TARDBP, TARS1, TARS3, TBC1D17, TBC1D24, TBCB, TBCD, TBL1XR1, TCERG1, TCF25, TCP1, TECR, TENM2, TERF2IP, TEX13C, TFG, TGM1, TGM3, TGM5, TGOLN2, THAP5, THNSL1, THOC3, THRAP3, THY1, TIAL1, TIMM44, TIMM50, TIPE3, TJP1, TKT, TLN1, TLN2, TM7SF2, TM9SF2, TM9SF3, TM9SF4, TMED10, TMED2, TMED4, TMED9, TMEM106B, TMEM109, TMEM11, TMEM126A, TMEM181, TMEM205, TMEM245, TMEM33, TMEM35A, TMEM63B, TMEM65, TMEM70, TMOD2, TMPO, TMPPE, TMT1A, TMX1, TMX3, TMX4, TNC, TNPO1, TNPO2, TNR, TOLLIP, TOM1, TOM1L2, TOMM20, TOMM22, TOMM34, TOMM40, TOMM70, TOP1, TOP2B, TOR1AIP1, TP53BP1, TPD52, TPD52L2, TPI1, TPM1, TPM3, TPP1, TPPP, TPR, TPRG1L, TPT1, TRA2B, TRAP1, TRAPPC3, TRAPPC5, TRIM2, TRIM28, TRIM36, TRIO, TRIP12, TRMT10C, TRNT1, TSC2, TSC22D1, TSC22D2, TSFM, TSLIG3A, TSLIG3B, TSN, TSNAX, TTLL4, TTN, TTYH1, TUBA1A, TUBA4A, TUBA8, TUBAL3, TUBB, TUBB2A, TUBB2B, TUBB3, TUBB4A, TUBB4B, TUBB6, TUBB8, TUFM, TWF1, TWF2, TXLNA, TXN, TXNDC5, TXNL1, TXNRD1, U2AF2, UBA1, UBA2, UBA3, UBA6, UBAP2L, UBE2D1, UBE2K, UBE2M, UBE2N, UBE2O, UBE2QL1, UBE3A, UBL5, UBQLN2, UBR4, UBXN1, UBXN4, UBXN6, UCHL1, UCHL3, UCHL5, UFL1, UGGT1, UGP2, UNC13B, UNC13D, UPF1, UQCRC1, UQCRC2, UQCRFS1, UQCRQ, USE1, USO1, USP10, USP11, USP14, USP34, USP46, USP5, USP7, USP9X, VAMP1, VAMP3, VAMP4, VAMP7, VAPA, VAPB, VARS1, VAT1, VCAN, VCL, VCP, VCPIP1, VDAC1, VDAC2, VDAC3, VGF, VGLL4, VILL, VIM, VKORC1L1, VMA21, VPS13A, VPS16, VPS26A, VPS26B, VPS28, VPS29, VPS35, VPS4A, VPS50, VPS51, VPS52, VPS53, VSNL1, VTA1, VTI1A, VTI1B, VXN, WARS1, WASF1, WASF3, WASL, WBP2, WDR1, WDR13, WDR37, WDR44, WDR47, WDR48, WDR7, WDR82, WFS1, WIPI2, WRNIP1, XPNPEP1, XPO1, XPO7, XPOT, XRCC5, XRCC6, YARS1, YARS2, YIF1B, YJEFN3, YKT6, YLPM1, YTHDF2, YWHAB, YWHAE, YWHAG, YWHAH, YWHAQ, YWHAZ, ZFR, ZG16B, ZMPSTE24, ZMYM4, ZNF638, ZSCAN18, ZW10

Column: 401_2020_2261_MOESM9_ESM.xlsx-Blad1-Protein
Caption: Supplementary file9 (XLSX 12 KB)
Genes (12): ARHGDIA, CALR, CHMP1A, CNDP2, ENO1, PDIA3, PEA15, PGAM1, PPIA, PPIB, TOMM34, TPPP
